Paper: PMC13594839
Gene lists read by software from the paper's tables and supplementary files (Rummagene). Names were converted to human gene symbols, whatever the organism studied; row order is not kept.

Column: v1.xml-Table_1-Gene_Symbol
Genes (6): LGI3, CILP2, CBLN1, SCX, GABRG3, DNAI1

Column: v1.xml-Table_3-Gene_Symbol
Genes (11): FMOD, MYBPC1, KCNIP2, SPP1, PLPPR4, SPOCK1, ARK2C, NPPA, MATN4, STMN3, CILP2

Column: v1.xml-Table_4-Gene_Symbol
Genes (13): CPB2, CXCL13, DIRAS2, AGT, TASL, C8B, SLCO1B3, SULT1C3, GREM1, PCP4L1, GPM6A, CPNE4, NEU2

Column: v1.xml-Table_5-Gene_Symbol
Genes (9): CRHBP, OGDHL, IL19, ROS1, NYAP2, CTAGE1, MYO3A, CCNA1, AKAIN1

Column: v1.xml-Table_6-Gene_Symbol
Genes (15): POU4F3, CALHM3, CSF2, RAB36, LIPC, HOXB5, GLRA3, SPATA4, APBB3, TCF21, THRSP, SLN, SLC35F4, CDH18, CIDEC

Column: v1.xml-Table_7-Gene_Symbol
Genes (10): SUSD1, INIP, MRPL17, GADD45G, HACD4, RPL17, PRXL2C, MRPL50, TOMM5, COX7C

Column: v1.xml-Table_8-Gene_Symbol
Genes (9): XPA, HINT1, GRHPR, SLC46A2, CLCA2, CCDC112, CHRNA6, MSANTD1, TNNI2

Column: mmc1.pdf-3-Gene
Genes (35): UTP15, SLF1, SRFBP1, SRP19, RPP25L, WDR36, TMEM267, RPL17, TTC33, TBCA, VPS13A, TOMM5, PRXL2C, PPWD1, TMEM175, SNX24, UBE2R2, ZCCHC9, XPA, RAD1, RIOK2, SNCAIP, RMI1, TMOD1, TMEM167A, RGP1, TARS1, SUSD1, VCP, SLC30A5, RNF20, SERINC5, PTCD2, TPGS2, RNF38

Column: mmc1.pdf-4-Gene
Genes (37): INIP, KGD4, NREP, HACD4, NDUFS4, HDHD2, KDM4C, HINT1, MED18, MRPS30, NUDT2, PIK3C3, HSPB3, PPIC, POLR1E, LYSMD3, NPR2, HSDL2, NDUFAF2, HEXB, FBXO4, PELO, MRPS27, NSA2, MOCS2, GALT, HSD17B4, MTAP, MBLAC2, MRPL17, FKTN, GADD45G, ISCA1, NMRK1, NUDT12, MRPL50, NAA35

Column: mmc1.pdf-10-Gene
Genes (28): MRPS30, AK6, MRPL50, NUDT12, DCTN3, GPX8, HDHD2, XPA, RIMOC1, ZFAND5, MAMDC2, WDR70, TBCA, RPS23, CHRNA6, ATP5ME, CCDC112, NADK2, TXN, TOMM5, MRPL17, NDUFS4, COMMD10, SLC46A2, COX7C, HINT1, GRHPR, ANXA1

Column: mmc1.pdf-11-Gene
Genes (36): FXN, ADAMTS19, BRIX1, PTCD2, UTP15, CDK7, TARS1, TMEM175, ZCCHC7, VCP, HSD17B3, ARSB, HSDL2, KGD4, TPGS2, RUSC2, PPWD1, GALT, RGP1, CAAP1, MED18, ARB2A, SRFBP1, SIGMAR1, ZBTB5, ANKRA2, POLR1E, PPIC, FBXO4, MOCS2, LPAR1, ZCCHC9, GRAMD2B, ATG10, NUDT2, XRCC4

Column: mmc1.pdf-12-Gene
Genes (31): RAD1, IFT74, CEP78, THAP1, PRXL2C, SSBP2, KIAA1328, PLAA, FANCG, DTWD2, DHFR, RNF20, QNG1, F2RL2, TMOD1, NSA2, CETN3, RPS6, RPL17, INIP, MSH3, ELP1, ERAP1, GTF3A, NOL6, TRIM14, SRP19, FAM174A, NTRK2, TRAPPC13, NUP155

Column: mmc1.pdf-13-Gene
Genes (23): ARK2N, SH3GL2, IPO11, ACAA2, CHSY3, BTF3, NFIB, CLTA, B4GALT1, PIAS2, PCGF3, IL31RA, DIMT1, RASGRF2, ERCC8, STARD4, RMI1, SLC49A3, ABHD17B, MTREX, UBE2R2, ARSK, POFUT3

Column: mmc1.pdf-18-Gene
Genes (34): NUDT2, SRP19, NSA2, INIP, KGD4, NDUFS4, TMOD1, MRPL17, UTP15, MRPS30, VCP, RAD1, ZCCHC9, RMI1, PTCD2, MOCS2, TARS1, PPIC, MED18, PPWD1, UBE2R2, POLR1E, TOMM5, RPL17, RGP1, TPGS2, TBCA, TMEM175, XPA, NUDT12, SRFBP1, PRXL2C, RNF20, MRPL50

Column: mmc1.pdf-19-Gene
Genes (26): COX7C, DTWD2, FBXO4, ANKRA2, ARK2N, ERAP1, ANXA1, FAM174A, BRIX1, ELP1, QNG1, ATG10, CETN3, HDHD2, AK6, DCTN3, HINT1, BTF3, CDK7, ARB2A, GALT, COMMD1, ACAA2, RIMOC1, CAAP1, HSDL2

Column: mmc1.pdf-21-Gene
Genes (31): KDM7A, SMDT1, CCDC167, NDUFB2, ARID1B, MON2, ZDHHC23, INPP4A, FOSL2, OSTM1, ZNF467, CHD7, ZC3H13, TPMT, EXOG, RNF121, PTPN12, ARL6, PTGFRN, ALDH5A1, NAPG, MRPL57, CHD1L, CDK17, CNPY3, ROCK1, EFNB2, AMD1, STMP1, STARD13, NOL7

Column: mmc1.pdf-22-Gene
Genes (31): HSPA12A, ABCB7, RAD9A, CAMK2D, RGS1, LZTS3, MORN4, C10orf71, EFCAB7, SLC11A1, TBC1D9, WDFY3, DES, KIF11, PLSCR1, SCD, ADCK1, FADS2, MRPL37, LRRC42, KIF5C, RPUSD2, POLE2, TNIK, PARVA, RAMP1, OGT, NFKBIA, LETM1, SSB, SP3

Column: mmc1.pdf-23-Gene
Genes (31): MCRIP2, CFAP20, PIK3CB, RBBP6, PSMG3, PDCD2L, DDX28, AGPAT2, TMEM208, CCL4, CAMK1, FAM168B, RPL3L, ABCC1, RPS27L, GRAMD2A, SPATA20, NT5DC2, ALDH1A2, IQGAP1, SLC16A3, PPCDC, URM1, SLTM, EGR1, CEP131, TLR4, HAVCR1, RPLP0, TTC28, MYH11

Column: mmc1.pdf-24-Gene
Genes (23): OPA3, MIIP, SLC27A1, APOA1, MEPCE, GPR157, CD63, NADK, CIAO1, SUGP2, ZNF593, CHN1, CNKSR1, HIPK1, HEXIM1, EIF4G3, IRF9, NMNAT1, COPZ1, SPEN, MUL1, MVB12A, SPSB1

Column: mmc1.pdf-25-Gene
Genes (23): CCR4, ARMC2, KDM7A, FSBP, BACH1, RPGR, DNAJC13, SLC35F2, LDLRAD4, GEM, CYBB, PLXNC1, LONRF2, SNX13, NECAB1, CTDP1, STK24, CST3, SACS, MFAP5, FKBP1B, YAE1, RWDD2B

Column: mmc1.pdf-26-Gene
Genes (27): SLC4A11, LMO1, AREL1, TMEFF2, GABRA2, SGMS2, PID1, CRACR2B, TNNI2, GADD45A, PTGER3, DOCK10, CHKA, RHBDD1, PIGC, CRY2, PDZK1IP1, BNIP3, STEAP3, SGCZ, CLCA2, FNIP2, PRIMPOL, LOXL1, ZC4H2, PDE3B, CD40LG

Column: mmc1.pdf-27-Gene
Genes (16): ABAT, NFAT5, ASH1L, NARF, REXO4, ADA, SNX8, S100A10, CHEK2, FCRL4, ORAI3, ARNT2, SDK2, RAP1GAP, FMOD, CDKN1A
